Source: Rummagene, which extracts columns of genes from supplementary tables. Genes are given as human symbols even where the study used another organism, and not in the table's order.

Genes (7): ATP5F1B COX6B2 GAPDH IDH3G MDH2 NDUFS3 OGDHL
Column: 41420_2025_2651_MOESM1_ESM.docx-3-Gene_symbol

Genes (22): AGPAT4 ATP5F1C CHDH CHPT1 COX19 DNA2 GDAP1 GLS GLS2 HIBCH KYAT3 ME3 MGST1 MRPS5 MRPS6 PREPL SLC25A12 SLC25A13 SLC25A23 SLC25A27 TOMM70 TRAP1
Column: 41420_2025_2651_MOESM1_ESM.docx-4-Candidate_mitochondrial_function_genes

Genes (21): ACCS ADCY10 ARF5 ATAD1 ATP5F1B FASN GLOD4 HSPD1 MDH2 MTCH2 NT5DC2 OCIAD2 OGDHL PCBD2 PCCB PDE2A PDP1 PRELID2 SLC25A14 TOMM20 TOMM34
Column: 41420_2025_2651_MOESM1_ESM.docx-4-Candidate_mitochondrial_function_genes_1

Paper: PMC12307738
